Paper: PMC3558401
Source: Rummagene, which extracts columns of genes from supplementary tables. Genes are given as human symbols even where the study used another organism, and not in the table's order.

Column: 1750-1172-7-101-S2.docx-0-genes
Caption: rare CNVs among all LFS patients, including 9 deletions and 4 duplications. Additional file **2**  Additional file 2Frequency of the rare CNVs detected in theTP53mutated individuals  Click here for file
Genes (8): DGKB, FLACC1, MGST1, MMP26, PABPC4L, SHISAL2B, SYT14, TJP1
